Paper: PMC8407042
Gene lists read by software from the paper's tables and supplementary files (Rummagene). Names were converted to human gene symbols, whatever the organism studied; row order is not kept.

Column: v1.xml-Table_1-Start_Node
Genes (24): AMY2B, CISD1, DMRTA1, DPPA4, ESRRB, GPD2, HSDL2, HTRA2, KLHL6, MYLK4, PRKN, PSKH1, PSME2, RET, RNF141, SCYL1, SLC11A2, SLC22A4, STYK1, SUCLG1, TAX1BP1, TGM3, TPM4, ZNF787

Column: v1.xml-Table_2-Genes
Genes (22): AARS1, ABCA3, ABL1, ABLIM2, ACTA2, ACTG1, ACTN1, ADCY9, ALK, APOE, APP, ATP5F1C, ATP5PO, CDK14, DDAH1, FBH1, HSP90AA1, IKBKE, NECTIN2, NRF1, PRKN, TOMM40

Column: v1.xml-Table_3-Gene
Genes (6): APP, ELAVL1, HSP90AA1, NRF1, PRKN, RNF2
